Paper: PMC9175097
Source: Rummagene, which extracts columns of genes from supplementary tables. Genes are given as human symbols even where the study used another organism, and not in the table's order.

Column: 2606916.f2.xlsx-Taul1-Unnamed_1
Caption: S2 table: correlations between cytokines within each group of samples  Click here for additional data file
Genes (16): CCL2, CCL5, CSF3, CXCL8, IL10, IL13, IL15, IL17A, IL2, IL4, IL5, IL6, IL7, IL9, TNFRSF11B, VEGFA

Column: MI2022-2606916.nxml--Unnamed_0
Caption: diagnosis, with healthy control serum elevated levels of cytokines were found in RA sera (**Table 2**)  Cytokine concentrations (pg/ml) of serum and synovial fluid samples used for osteoclastogenesis experimentsOPGsRANKLMIP-1bIL-6IFN-yIL-1raIL-5GM-CSfTNF-αRANTESIL-2IL-1bEotaxinBasic FGFVEGFPDGF-BBIP-10IL-13IL-4MCP-1IL-8MIP-1aIL-10G-CSFIL-15IL-7IL-12(p70)IL-17IL-9
Genes (16): CCL2, CCL5, CXCL10, IL10, IL13, IL15, IL17A, IL1RN, IL2, IL4, IL5, IL6, IL7, IL9, TNFRSF11B, VEGFA
